Paper: PMC10133299
Gene lists read by software from the paper's tables and supplementary files (Rummagene). Names were converted to human gene symbols, whatever the organism studied; row order is not kept.

Column: 41598_2023_34021_MOESM6_ESM.csv--ID
Caption: and NFIC are TFs controlling SP1, ETS1, and MAPK9 expression (Fig. 16c and Table **5**)  Supplementary Table 5
Genes (37): KLF5, NFKB1, ELK1, JUN, TP53, RELA, FOXC1, JUND, ELK4, POU2F2, REL, GATA3, YY1, USF2, TFAP2A, PPARG, PAX2, STAT3, E2F6, E2F1, IRF2, PRDM1, SRF, MEF2A, MAX, HINFP, NFYA, TFAP2C, SP1, STAT1, NFIC, SREBF1, HOXA5, GATA2, PRRX2, FOXL1, CEBPB

Column: 41598_2023_34021_MOESM6_ESM.csv--Target; 41598_2023_34021_MOESM5_ESM.csv--Target
Caption: and NFIC are TFs controlling SP1, ETS1, and MAPK9 expression (Fig. 16c and Table **5**)  Supplementary Table 5
Genes (5): FOXO1, MAPK9, SP1, ETS1, BCL2
